Paper: PMC10210411 (part 7 of 7)
Gene lists read by software from the paper's tables and supplementary files (Rummagene). Names were converted to human gene symbols, whatever the organism studied; row order is not kept.

Column: 13058_2023_1627_MOESM5_ESM.xlsx-Triple-Negative_Stage_IV-hgnc_symbol
Genes (2286): AAAS, AAGAB, AANAT, ABCA12, ABCA4, ABCA5, ABCA7, ABCB5, ABCB7, ABHD17C, ABLIM2, ABRA, ABRAXAS2, ABTB1, ACAD8, ACAP3, ACBD7, ACCS, ACE, ACHE, ACOT11, ACP5, ACR, ACRBP, ACSL3, ACSM4, ACSS2, ACTC1, ACTR3C, ACVR1, ADA2, ADAM21, ADAM22, ADAM28, ADAMDEC1, ADAMTS10, ADAMTS18, ADAP2, ADARB2, ADCK5, ADCY1, ADGB, ADGRA3, ADGRE1, ADGRE3, ADGRF3, ADGRG3, ADGRV1, ADIPOQ, ADIRF, ADRA2C, ADSS1, AGER, AGR3, AGTPBP1, AIF1, AIFM2, AK4, AK5, AKAP1, AKAP17A, AKAP19, AKAP5, AKR1B10, AKR1B15, AKR1C3, AKR1C4, AKR1E2, AKT3, ALAS2, ALDH3A1, ALDH3B1, ALDH7A1, ALG1L2, ALG5, ALG9, ALKAL2, ALKBH3, ALOX12, ALOXE3, ALPK1, ALPL, ALPP, ALS2, ALS2CL, ALX4, AMACR, AMH, AMIGO2, AMTN, AMY1A, ANAPC13, ANGPT1, ANGPTL4, ANK1, ANKFN1, ANKLE1, ANKRD1, ANKRD13D, ANKRD16, ANKRD2, ANKRD23, ANKRD30A, ANKRD30B, ANKRD35, ANKRD39, ANKRD53, ANKRD65, ANKRD7, ANO5, ANO7, ANXA8L1, AP1G2, AP3S1, AP5B1, APIP, APLN, APOBEC2, APOBEC3A, APOL4, APOOL, APPBP2, APRT, AQP3, AQP4, AQP6, ARC, AREG, ARHGAP15, ARHGAP27, ARHGAP28, ARHGAP32, ARHGAP9, ARHGEF1, ARID3A, ARID3B, ARK2C, ARL15, ARL4C, ARMC12, ARMCX2, ARSD, ARSF, ARSG, ARV1, ASB2, ASCL5, ASIC1, ASIC3, ASIC4, ASPA, ASS1, ASXL3, ATE1, ATF6B, ATG14, ATG16L2, ATG4A, ATL3, ATM, ATOX1, ATP10B, ATP1A4, ATP1B3, ATP2A1, ATP2C2, ATP5MGL, ATP5PD, ATP6V0D2, ATP6V1A, ATP7B, ATP8A2, ATP8B4, ATRX, ATXN7, AZIN1, AZU1, B3GAT1, B4GALT3, B4GALT6, BAIAP2L2, BARHL1, BAZ2A, BAZ2B, BBOF1, BCAR3, BCAT1, BCL2L13, BCL9, BCLAF3, BCORL1, BDKRB1, BDNF, BEGAIN, BEND3, BEND5, BET1, BEX1, BGLAP, BHMT, BIRC7, BLID, BLTP3A, BMP2K, BMP3, BMP5, BMP6, BMX, BNC1, BOP1, BPI, BPIFB1, BRD1, BRD2, BRPF1, BSCL2, BTBD8, BTF3, BTK, BTN1A1, BTN3A2, BTNL8, C11orf21, C11orf91, C12orf75, C14orf39, C14orf93, C16orf54, C17orf67, C19orf12, C19orf38, C19orf67, C1D, C1QA, C1QL1, C1QL3, C1QTNF2, C1QTNF3, C1QTNF7, C1QTNF9B, C1orf105, C1orf115, C1orf54, C21orf58, C3AR1, C4A, C4B, C4orf36, C5AR2, C5orf34, C6orf136, C6orf52, C8orf82, CA11, CA12, CA2, CA6, CABP4, CABP7, CACNA1F, CACNB2, CACNB4, CACNG8, CADPS2, CALB1, CAMK4, CAMKK1, CAMP, CAMTA2, CAPN13, CAPN14, CAPN8, CAPN9, CAPNS2, CAPS, CARMIL2, CARMIL3, CASP10, CASP3, CASQ1, CATSPER2, CATSPER3, CATSPERB, CATSPERE, CATSPERH, CBFA2T3, CBLN4, CBX4, CBX7, CCDC122, CCDC125, CCDC141, CCDC144A, CCDC157, CCDC181, CCDC183, CCDC3, CCDC71L, CCDC87, CCDC88A, CCDC88B, CCER2, CCIN, CCL27, CCL28, CCL3L3, CCL4, CCL4L1, CCL4L2, CCN1, CCND1, CCNJL, CCR1, CCR2, CCR4, CCR5, CCR6, CCSER1, CD14, CD163, CD177, CD180, CD1E, CD207, CD226, CD28, CD300LF, CD33, CD36, CD38, CD4, CD40LG, CD44, CD70, CD79A, CD79B, CD83, CD84, CD86, CDA, CDC14A, CDC14B, CDC42EP2, CDC50B, CDH15, CDH20, CDH23, CDH26, CDH4, CDH8, CDHR1, CDHR3, CDHR4, CDK10, CDKAL1, CDNF, CDPF1, CDSN, CEACAM21, CEACAM5, CEACAM6, CEACAM8, CEL, CELF3, CELF4, CELSR3, CENPP, CENPS-CORT, CENPT, CENPU, CEP57, CES1, CFAP251, CFAP276, CFAP410, CFAP43, CFAP44, CFAP46, CFAP65, CFAP70, CFB, CFD, CFP, CFTR, CGB5, CH25H, CHAD, CHD2, CHDH, CHGB, CHI3L2, CHIT1, CHKB, CHMP6, CHORDC1, CHRDL2, CHRNA3, CHRNA6, CHRNB4, CHRND, CHRNG, CHST2, CHST5, CHURC1, CIBAR1, CIDEA, CIDEC, CIITA, CIMAP1B, CLASP2, CLCA2, CLCA4, CLCN1, CLCNKB, CLDN11, CLDN14, CLDN16, CLDN24, CLDN8, CLDN9, CLDND2, CLEC12A, CLEC18C, CLEC3B, CLEC4A, CLEC5A, CLGN, CLIC3, CLMB, CLNK, CLPP, CLTRN, CLUL1, CMTM6, CNBP, CNDP1, CNGB1, CNGB3, CNN1, CNOT6L, CNPY3, CNTN2, CNTN6, COA4, COA5, COG4, COL11A2, COL13A1, COL14A1, COL17A1, COL19A1, COL21A1, COL25A1, COL28A1, COL4A5, COL7A1, COLQ, COPRS, COPS6, COQ10A, CORO2B, COX16, COX7A1, COX7B, COX7C, COXFA4L2, COXFA4L3, CPA6, CPB1, CPLANE1, CPLX3, CPNE2, CPNE5, CPXM2, CR2, CRB1, CREB3, CREB3L4, CREBL2, CRHR2, CRISP3, CRLF1, CRMP1, CRTAP, CRTC2, CRTC3, CRYBB1, CRYBB3, CRYM, CSE1L, CSF1R, CSF2RA, CSF3R, CSMD2, CSMD3, CSNK1E, CSRNP1, CSRP3, CST1, CST2, CSTF2T, CTAGE6, CTRL, CTSB, CTSE, CTSG, CTSL, CTSW, CTTNBP2, CUBN, CXCL13, CXCL3, CXCL5, CXCL8, CXCR2, CXXC4, CXorf65, CYB5R1, CYBB, CYLD, CYP27B1, CYP2A7, CYP2C18, CYP3A43, CYP4A22, CZIB, D2HGDH, DAAM1, DAP3, DAPL1, DCAF8, DCD, DCDC2, DCLRE1C, DCTN5, DCX, DDAH2, DDC, DDIT4L, DDX55, DDX6, DEDD, DEFA1, DEGS1, DENND2A, DENND5B, DENND6B, DGKB, DHRS4, DHX16, DHX34, DHX58, DIO2, DIP2A, DIPK1A, DISP3, DLG2, DLG5, DLL1, DLX1, DLX2, DMBT1, DMBX1, DNAAF1, DNAAF2, DNAH11, DNAH12, DNAH3, DNAH5, DNAH7, DNAJB9, DNASE1L1, DNASE2B, DOCK10, DOK3, DPEP2, DPY19L2, DRAM1, DRC11, DRC5, DRD4, DSC1, DSEL, DTWD1, DUOX2, DUS3L, DUSP15, DUSP22, DUSP28, DUSP4, DUSP5, DUT, DYNC1I1, DYNC2I1, DYNLL1, DYNLT5, DYSF, EAF2, EBF3, ECEL1, EDEM1, EDNRB, EED, EFCAB10, EFCAB14, EFCAB5, EGLN2, EGLN3, EHD1, EHMT1, EHMT2, EI24, EID1, EID3, EIF3CL, ELFN2, ELL3, ELMOD1, ELP6, EMILIN2, EMILIN3, EMP2, EMX2, ENAM, ENDOD1, ENDOU, ENGASE, ENPP1, ENPP3, ENPP5, ENTPD6, EPB41, EPB41L3, EPB42, EPC1, EPHB6, EPHX3, EPS8L3, ERICH1, ERICH3, ERO1B, ERVFRD-1, ESD, ESR1, ESYT3, EVPLL, EWSR1, EXD3, EXOC6B, EXOSC6, EXPH5, EXT2, EYA1, EYA2, EYA4, F3, F8A1, F8A2, F8A3, FAABTP, FABP2, FADD, FADS6, FAIM, FAIM2, FAM110B, FAM114A2, FAM13C, FAM151A, FAM153A, FAM168A, FAM169A, FAM174A, FAM178B, FAM181B, FAM186A, FAM194C, FAM209A, FAM209B, FAM53A, FAM53B, FAM76B, FAM86B1, FAM90A1, FARP1, FAT3, FBH1, FBRSL1, FBXL13, FBXL8, FBXO2, FCER1G, FCGR1A, FCHSD2, FCRL5, FCRLB, FDXACB1, FDXR, FES, FEZ1, FGD3, FGD4, FGF12, FGF14, FGF17, FGF9, FGFBP2, FGFRL1, FGR, FHAD1, FHDC1, FHL1, FIBCD1, FJX1, FKBP11, FKBP1A, FKBP2, FKBP3, FLCN, FLNC, FLT3, FLVCR2, FMN2, FNBP1L, FOLR2, FOXC2, FOXD1, FOXD4L5, FOXF1, FOXI2, FOXS1, FPR1, FPR2, FPR3, FRAT1, FRAT2, FRMD5, FRMD7, FRMPD4, FSCN1, FSIP1, FSIP2, FSTL4, FTO, FUNDC1, FURIN, FUT7, FZD1, G3BP1, G3BP2, GABBR1, GABPB2, GABRR2, GAD1, GAL, GALNT15, GALNT17, GALNT5, GALNT8, GAP43, GAS2, GATA3, GATB, GBA3, GBX1, GDA, GDF10, GDPD2, GFAP, GFOD1, GGNBP2, GGTLC2, GGTLC3, GIGYF2, GJB6, GLA, GLDN, GLIPR2, GLP1R, GLS2, GLYATL2, GLYCTK, GMEB1, GNAI2, GNAL, GNG12, GNPDA1, GNPTAB, GOLGA6A, GOLGA6C, GOLGA6L10, GOLGA6L4, GOLGA6L9, GOLGA8A, GOLGA8B, GOLGA8M, GOLGA8S, GP1BA, GPANK1, GPAT2, GPAT4, GPATCH8, GPC3, GPD1, GPD1L, GPD2, GPIHBP1, GPM6A, GPM6B, GPR137, GPR137B, GPR143, GPR155, GPR171, GPR174, GPR18, GPR183, GPR20, GPR39, GPR52, GPR65, GPR85, GPRC5D, GPRIN3, GPX3, GRB2, GRB7, GRIA3, GRID1, GRIK1, GRIN2B, GRIN3A, GRIN3B, GRIP1, GRIPAP1, GRK2, GRPR, GSDMB, GSDMC, GSE1, GSTA2, GSTM1, GSTM5, GSTO1, GSTT2, GSTT2B, GTF2F1, GTPBP1, GTSF1, GUK1, GUSB, GZMM, H1-6, H2AC20, H2AZ2, H3-3A, HABP4, HAGHL, HAND2, HAP1, HAPLN3, HAUS1, HAVCR2, HBG2, HBS1L, HCN2, HDAC1, HDAC4, HDDC2, HECTD2, HEPACAM, HEPACAM2, HERPUD1, HEY1, HGD, HHEX, HHIP, HIBADH, HIBCH, HINT3, HIPK4, HLA-DMA, HLA-DPB1, HLA-DRA, HMCN2, HMGN4, HMOX1, HNF1B, HNRNPA3, HNRNPDL, HNRNPK, HOGA1, HOOK3, HOXB6, HOXB8, HOXD13, HPCA, HPDL, HPR, HRNR, HS2ST1, HS3ST3B1, HSD11B1, HSPA1A, HTR3E, HTR7, HUWE1, HYI, IBSP, ICAM2, ICAM3, ICMT, ID3, IDI2, IFFO2, IFIT1B, IFITM2, IFITM5, IFNAR1, IFNG, IFT122, IFT70A, IGFALS, IGFLR1, IGHMBP2, IGLL5, IGSF1, IGSF11, IGSF21, IGSF8, IKBKG, IKZF1, IL10RB, IL17B, IL17RB, IL1A, IL1B, IL1RAPL2, IL20RA, IL23R, IL27, IL33R, IL37, IL3RA, ING1, INHA, INO80D, INSC, INSL3, INSYN1, INTS14, IP6K1, IQSEC1, IQSEC2, IRAG1, IRF5, IRS1, IRX2, ITGA2, ITGA2B, ITGA3, ITGA4, ITGB4, ITGB7, ITM2C, IZUMO1, IZUMO4, JAG1, JAKMIP2, JAML, JMJD7, JMJD7-PLA2G4B, KAT6B, KBTBD2, KBTBD8, KCNA1, KCNA3, KCNA5, KCNC1, KCNC3, KCNC4, KCND1, KCNE1, KCNF1, KCNH1, KCNH2, KCNJ15, KCNJ8, KCNK1, KCNK17, KCNMB2, KCNQ4, KCNQ5, KCNS1, KCNT1, KCTD16, KCTD2, KCTD20, KDM4C, KDM6B, KHDC4, KHDRBS2, KIAA1614, KIF4B, KIF5A, KIN, KLF1, KLF11, KLHDC2, KLHDC4, KLHDC7B, KLHDC9, KLHL31, KLHL33, KLHL35, KLHL4, KLHL41, KLHL5, KLK13, KLRB1, KLRC1, KLRC3, KLRC4, KPNA6, KRABD1, KRABD4, KREMEN1, KRT2, KRT40, KRT79, KRT85, KRTAP5-7, KSR1, KY, L3HYPDH, LAIR1, LAMA5, LAMP3, LAPTM5, LARGE1, LARP4B, LARS2, LAX1, LCMT1, LCMT2, LCN10, LCN12, LCT, LCTL, LDB1, LDB3, LDHC, LEFTY1, LEFTY2, LENG8, LEP, LGALS12, LGALS3BP, LGI4, LGMN, LGR5, LHCGR, LHX2, LHX6, LILRA5, LILRB3, LINGO2, LINGO3, LINGO4, LIPT1, LIX1, LMAN1L, LMAN2L, LMOD2, LMTK1, LOC102724197, LOXL4, LPAR1, LPCAT1, LPO, LRATD1, LRFN5, LRP12, LRP2, LRRC14B, LRRC20, LRRC26, LRRC36, LRRC37A, LRRC37A3, LRRC39, LRRC55, LRRC7, LRRC71, LRRC75A, LRRIQ3, LRRN4, LRRN4CL, LSAMP, LSM10, LTB, LTBP1, LTO1, LUZP2, LY6D, LY86, LY96, LYVE1, LZIC, LZTFL1, MAB21L2, MAB21L3, MACIR, MAFF, MAFG, MAFK, MAGEA10, MAGEL2, MAGT1, MALRD1, MAMDC2, MAMDC4, MAMLD1, MAN2A2, MAP3K11, MAP3K15, MAP3K7CL, MAP6, MAP7, MAPDA, MAPK7, MAPRE1, MAPRE2, MARCO, MASTL, MATN1, MAVS, MBOAT7, MCAT, MCC, MCEMP1, MCM8, MCTS1, MCU, MDGA1, MDM4, MED17, MED25, MED28, MEFV, MEGF9, MEIOB, MEOX2, MESP1, METAP1D, METTL1, METTL15, MFGE8, MFNG, MICAL3, MICALL2, MICOS10, MID1, MIOS, MIPEP, MKNK2, MKX, MLC1, MLLT10, MLLT6, MMADHC, MMEL1, MMP10, MMP13, MMP16, MMP21, MMP25, MMP27, MMP8, MMP9, MMRN2, MNDA, MOB1A, MON1A, MOXD1, MPIG6B, MPO, MPP1, MPP3, MPP7, MPPED2, MPRIP, MRAP2, MRGPRF, MRNIP, MROH5, MROH7, MRPL22, MRPL35, MRPL49, MRPL53, MRPS27, MRPS5, MSLN, MSTN, MT1A, MTCH2, MTERF4, MTMR3, MTMR6, MTMR8, MUC19, MUC2, MUC20, MUC6, MUSTN1, MUTYH, MXD1, MXRA7, MYBPC3, MYBPH, MYCBPAP, MYH1, MYH13, MYH2, MYH6, MYH8, MYL11, MYL3, MYL4, MYLIP, MYLK2, MYLK3, MYO15A, MYO16, MYO1A, MYO1F, MYO7A, MYO7B, MYOM2, MYOT, MYRFL, MYT1, MZB1, MZT2A, NAA30, NAIP, NAP1L3, NAPG, NAPRT, NARS1, NAT1, NBEAL2, NBPF10, NBPF14, NBPF15, NBPF20, NCKAP1L, NCOR2, NDNF, NDP, NDRG1, NDUFA1, NDUFS8, NEB, NECTIN1, NEIL2, NFAM1, NFIA, NFIC, NFKBIA, NFKBID, NGRN, NIF3L1, NIM1K, NINJ2, NISCH, NKAIN2, NKAPL, NKD2, NKX2-2, NLRP12, NLRP14, NLRP3, NLRP6, NLRX1, NME4, NMU, NNAT, NOA1, NOCT, NOL12, NOMO3, NOS1, NOSTRIN, NOTCH4, NOTUM, NPAS2, NPEPL1, NPHP3, NPHS1, NPIPA2, NPIPA3, NPIPA5, NPIPB15, NPIPB8, NPPA, NPTX1, NPY4R, NQO1, NR1H2, NR2E1, NR4A3, NRAP, NRARP, NRGN, NRROS, NRXN1, NRXN2, NSMCE4A, NT5DC1, NT5DC3, NTNG1, NTNG2, NTRK2, NTSR1, NUDT14, NUDT22, NUDT4, NUDT6, NUDT8, NUP210, NUP35, NUP62CL, NUP85, NUTM2A, NUTM2E, NUTM2F, NUTM2G, NVL, NXF3, NXPE1, NYAP2, OBSCN, ODAD2, OGN, OGT, OLAH, OLFML2A, OR13J1, OR2AE1, OR2D2, OR3A2, OR4F21, OR51E1, OR51E2, OR56A3, OR5P2, ORMDL3, OSBPL11, OSBPL3, OSM, OTOA, OTOF, OTULINL, OTX1, OVCH1, OVCH2, P2RX7, P2RY10, P2RY13, PAAF1, PABPC1L, PABPC4, PADI4, PAG1, PAGE2B, PAK5, PALS1, PAMR1, PAPPA, PAQR8, PARD3B, PARG, PARK7, PARP10, PARP3, PAX1, PBX2, PCCA, PCDH10, PCDH15, PCDHB7, PCDHGB7, PCNT, PCP4, PCSK1N, PCSK5, PCYOX1, PDCD6, PDE11A, PDE5A, PDE6A, PDE6C, PDE8B, PDHA1, PDHX, PDIA2, PDPN, PDZD11, PDZRN3, PEAK3, PEBP4, PELI2, PELI3, PENK, PEX7, PF4, PGA4, PGBD5, PGC, PGGT1B, PGM2, PHACTR3, PHC2, PHC3, PHEX, PHF3, PHKA2, PI15, PI4K2B, PIANP, PIGH, PIGR, PIGY, PIGZ, PIK3CG, PIK3IP1, PILRA, PIM2, PIM3, PISD, PITX2, PIWIL2, PKDREJ, PKIB, PKNOX2, PLA2G10, PLA2G15, PLA2G3, PLA2G4C, PLA2G4D, PLA2G5, PLA2G6, PLAG1, PLAT, PLB1, PLCB3, PLCH2, PLCL1, PLD4, PLEK2, PLEKHA3, PLEKHB1, PLEKHF1, PLEKHG1, PLEKHG3, PLEKHH1, PLGLB1, PLIN1, PLIN4, PLIN5, PLK2, PLN, PLS3, PLTP, PLXNA2, PLXNA3, PM20D1, PMP22, PNCK, PNISR, PNPLA1, PNPLA4, PNRC2, POFUT1, POLA2, POLD3, POLR1A, POLR2J2, POLR2J3, POLR3C, POM121C, POMP, PON2, POP4, POPDC1, POTEG, POTEM, POU2AF1, POU2AF3, POU2F3, PPBP, PPCS, PPEF1, PPEF2, PPFIA1, PPIL3, PPIP5K1, PPIP5K2, PPM1N, PPOX, PPP1CC, PPP1R13L, PPP1R15A, PPP1R16B, PPP1R1A, PPP1R27, PPP1R42, PPP1R8, PPP2CA, PPP2R3B, PPP6C, PPT2, PQBP1, PRB1, PRDM1, PRDM16, PRDM5, PREP, PRG2, PRKAG1, PRKCA, PRKCG, PRKCI, PRKRA, PROB1, PRODH, PRPF18, PRPF38B, PRPF4, PRPH2, PRPSAP1, PRR3, PRR4, PRRC2A, PRRG4, PRRT4, PRRX1, PRSS35, PRXL2C, PSAPL1, PSD, PSD2, PSG4, PSMA2, PSMA6, PSMB7, PSMC3, PSMD10, PSMD13, PSMD5, PSPH, PTBP3, PTCH2, PTGDR2, PTGER1, PTGER4, PTGES, PTGFR, PTH1R, PTK6, PTP4A3, PTPN20, PTPN22, PTPRA, PTPRD, PTPRN2, PTPRO, PTPRR, PTPRS, PTX3, PWWP2B, PXMP4, PYGM, QNG1, QPCT, R3HDM4, RAB14, RAB15, RAB1B, RAB22A, RAB24, RAB33A, RAB37, RAB39B, RAB40AL, RAD17, RAD51C, RAD54L2, RADIL, RAET1L, RALA, RALYL, RANBP10, RANBP17, RAPGEF1, RAPGEF2, RAPGEFL1, RAPSN, RARB, RASA2, RASA3, RASA4, RASA4B, RASGRP3, RASGRP4, RASL10A, RASL11A, RASL12, RASSF4, RASSF8, RBCK1, RBM14, RBM17, RBM4, RBM44, RBM4B, RBP2, RBPJ, RC3H1, RCAN3, RCC1L, RCCD1, RDX, REC8, RECQL, RELN, RELT, REM2, REXO4, RFESD, RFLNA, RFPL1, RFX4, RGMA, RGPD1, RGPD2, RGPD3, RGS1, RGS11, RGS13, RGS17, RGS18, RGS22, RGS6, RHBDL3, RHBG, RHOA, RHOD, RIBC1, RIC1, RIMS1, RIMS3, RIPOR2, RIPPLY3, RLBP1, RLN1, RMDN3, RMI1, RNF103-CHMP3, RNF130, RNF133, RNF148, RNF166, RNF181, RNF5, ROBO2, ROPN1, ROPN1L, RPA1, RPA3, RPL10, RPL10A, RPL14, RPL26L1, RPL9, RPP38, RPS10, RPS10-NUDT3, RPS18, RPS28, RPS4X, RPS8, RPS9, RPSA, RRP12, RRP7A, RSPH6A, RSPH9, RSPO3, RSRP1, RTN1, RTN2, RTN4RL2, RUFY4, RUNDC3A, RXRG, S100A12, S100A2, S100A3, S100A5, S100A7A, S1PR1, S1PR3, S1PR4, SAC3D1, SACK1A, SAMSN1, SATB1, SAXO1, SAXO2, SBF1, SCAMP5, SCARA5, SCCPDH, SCG3, SCGB2A1, SCGB3A2, SCIMP, SCIN, SCMH1, SCN11A, SCN1A, SCN7A, SCRG1, SCRN2, SCRN3, SDCBP2, SDHA, SDHAF4, SDR39U1, SDR42E1, SEC14L5, SEC14L6, SEC23IP, SEC61A2, SEC62, SEL1L3, SELENBP1, SEMA3D, SEMA4B, SEMA6D, SEMA7A, SERF1B, SERPINA12, SERPINB9, SESN3, SETD1B, SETD6, SETX, SEZ6L, SF3B5, SFSWAP, SFTPA1, SFTPB, SFTPD, SGCG, SGSM2, SGTB, SH2B3, SH2D1B, SH2D4A, SH3BGRL3, SH3BP5L, SH3D19, SHANK2, SHB, SHISA3, SHROOM1, SHROOM2, SIAH1, SIDT2, SIRAL1, SIRAL2, SKIC2, SKIC3, SKOR1, SLAMF6, SLAMF7, SLAMF9, SLC10A1, SLC10A4, SLC12A2, SLC12A7, SLC14A1, SLC16A12, SLC16A14, SLC16A4, SLC16A8, SLC19A1, SLC19A3, SLC1A2, SLC22A23, SLC22A4, SLC22A5, SLC22A9, SLC24A4, SLC25A17, SLC25A19, SLC25A2, SLC25A25, SLC25A28, SLC25A53, SLC26A3, SLC26A7, SLC26A8, SLC26A9, SLC2A10, SLC2A12, SLC2A13, SLC2A14, SLC2A4, SLC2A4RG, SLC30A2, SLC30A8, SLC35E2B, SLC35F3, SLC35F4, SLC35G1, SLC36A1, SLC38A7, SLC39A12, SLC39A4, SLC43A1, SLC45A2, SLC47A2, SLC4A1, SLC4A10, SLC4A1AP, SLC4A4, SLC50A1, SLC51B, SLC52A3, SLC5A4, SLC5A5, SLC5A9, SLC60A2, SLC6A3, SLC7A11, SLC7A2, SLC7A4, SLC7A7, SLC8A1, SLC8A3, SLC9A3, SLC9A9, SLC9B2, SLC9C2, SLFN11, SLFN14, SLIT1, SLITRK6, SMAGP, SMARCD3, SMG6, SMIM10, SMIM12, SMN1, SMN2, SMPD2, SMTNL2, SMYD1, SNAPC4, SNCAIP, SNPH, SNRNP200, SNRNP25, SNTA1, SNX31, SOBP, SOCS2, SOHLH2, SORBS1, SORCS3, SOWAHD, SOX2, SPACA5, SPACA5B, SPATA12, SPATA18, SPATA20, SPATA22, SPATA24, SPATA31C1, SPATC1, SPATC1L, SPCS3, SPDYE2, SPDYE2B, SPDYE6, SPEF1, SPEF2, SPIN1, SPIN3, SPMIP4, SPMIP6, SPNS2, SPNS3, SPSB3, SPSB4, SPTB, SPTLC1, SPX, SQSTM1, SRD5A3, SRGAP3, SRGN, SRL, SRMS, SRPK3, SRPX, SRR, SRRM5, SS18L2, SSH3, ST18, ST3GAL6, ST6GALNAC1, ST8SIA1, ST8SIA4, ST8SIA6, STAC3, STAG3, STAP1, STARD4, STC1, STEAP4, STK39, STKLD1, STON1-GTF2A1L, STRA8, STT3A, STX11, STX12, STX5, STXBP5L, STYX, SUCLG1, SULT1C3, SUMO4, SURF2, SUSD2, SUV39H2, SV2B, SYCE3, SYPL2, SYS1, SYT11, SYT14, SYT15, SYT5, SYTL2, SYTL5, TAB3, TACC1, TAF9B, TAS1R3, TAS2R13, TAS2R14, TAS2R19, TAS2R20, TAS2R30, TAS2R31, TAS2R41, TAS2R43, TAS2R46, TAS2R50, TAS2R60, TASL, TAT, TBC1D1, TBC1D10C, TBC1D14, TBC1D3, TBC1D3F, TBC1D3H, TBX10, TCAF2, TCAIM, TCF20, TCF21, TCF25, TCN2, TCP11, TEDDM1, TEF, TEKT3, TENM1, TENM2, TENT5C, TESC, TESMIN, TEX10, TEX55, TF, TFE3, TFEC, TFF3, TGM3, TGM4, THBS3, THBS4, THEMIS, TIMD4, TIMM17B, TIMM21, TIMP4, TLE3, TLR1, TLR6, TLR7, TM4SF20, TM7SF2, TMC2, TMED7, TMEFF2, TMEM100, TMEM123, TMEM127, TMEM135, TMEM141, TMEM145, TMEM14C, TMEM151B, TMEM156, TMEM167A, TMEM169, TMEM170B, TMEM178A, TMEM179B, TMEM187, TMEM218, TMEM223, TMEM232, TMEM236, TMEM243, TMEM248, TMEM255A, TMEM266, TMEM41B, TMEM45B, TMEM60, TMEM86B, TMEM88, TMEM89, TMOD2, TMOD4, TMPRSS9, TMSB15B, TNFAIP8, TNFRSF10C, TNFRSF17, TNFRSF19, TNFSF15, TNFSF9, TNMD, TNNC2, TNNI1, TNNI2, TNNT1, TNNT3, TNPO1, TNRC18, TNRC6B, TOB2, TOGARAM1, TOM1, TOMM34, TOP1MT, TP53BP1, TP53I11, TP53INP1, TP53TG5, TP63, TPBG, TPCN2, TPH1, TPMT, TPP2, TPPP3, TPRG1, TPRN, TPSB2, TPSG1, TRADD, TRAPPC6B, TRARG1, TRAT1, TRDMT1, TREML2, TRIM27, TRIM44, TRIM45, TRIM52, TRIM55, TRIM58, TRIM6, TRIM61, TRIM66, TRIM73, TRIM74, TRIM9, TRIOBP, TRPA1, TRPM2, TRPM4, TRPM5, TRPM6, TRPM8, TRPT1, TRPV1, TRPV3, TRPV4, TRPV6, TSGA10, TSHR, TSLP, TSPAN33, TSPEAR, TSPOAP1, TSSK1B, TTBK1, TTC23L, TTC24, TTC31, TTC38, TTC4, TTC6, TTC9C, TTLL3, TTLL6, TTLL7, TTN, TUB, TUBA3E, TUBA4B, TUBB1, TUBB8, TUBG2, TUBGCP5, TULP1, TULP2, TUSC1, TUT4, TWF1, TXK, TXNDC11, TXNDC12, UBE2D2, UBE2J1, UBL4A, UBLCP1, UBN2, UBP1, UBR5, UGGT1, UGT1A6, UGT2B15, UGT2B17, ULK4, UMODL1, UNC45A, UNC5A, UNC80, UPF2, UPK1B, UPK2, UQCC3, UQCRFS1, URI1, UROS, USP17L22, USP35, USP6, UTP15, VAMP7, VARS1, VARS2, VCX, VCX3B, VEGFA, VEGFD, VIRMA, VN1R5, VNN2, VPS35L, VPS4B, VSIG4, VSIG8, VSTM2L, VWA2, VWA3B, WAC, WASHC2A, WDPCP, WDR37, WDR41, WDR47, WDR82, WFS1, WHR1, WIF1, WNT11, WNT16, WNT3, WNT3A, WNT5A, WT1, XCL1, XDH, XKR4, XRCC1, XRRA1, XXYLT1, YAP1, YIF1A, YIPF5, YOD1, YPEL3, ZBTB24, ZBTB3, ZBTB32, ZBTB39, ZBTB7A, ZC3H12A, ZCCHC14, ZDHHC11, ZDHHC18, ZFYVE19, ZG16B, ZHX2, ZIC2, ZIC5, ZMAT4, ZMIZ1, ZMYND11, ZNF101, ZNF112, ZNF276, ZNF300, ZNF346, ZNF354A, ZNF385B, ZNF474, ZNF48, ZNF491, ZNF503, ZNF514, ZNF518B, ZNF552, ZNF561, ZNF587, ZNF587B, ZNF592, ZNF605, ZNF630, ZNF641, ZNF689, ZNF706, ZNF710, ZNF746, ZNF747, ZNF776, ZNF780A, ZNF787, ZNF83, ZNF835, ZNF839, ZNF850, ZNF862, ZNRD2, ZP1, ZPLD1, ZRSR2, ZW10
